Source: Rummagene, which extracts columns of genes from supplementary tables. Genes are given as human symbols even where the study used another organism, and not in the table's order.

Genes (63): CARMIL2 RPS6KL1 PRSS3 MMP10 SH3TC2 RHOB ARID3C MLC1 JUN MGARP ISG20 CACNB4 TAAR6 ARL13A KCNE5 KRT17 ANXA10 DUSP1 MAGEA11 DNAAF11 CD55 S100A14 ANXA1 S100A6 STX3 NR4A2 OR7A17 CCDC83 YWHAH LRRC19 GPRC5A DYNC1I1 DNASE2B OASL TMEM158 ESRP2 CD3D EZR PTPRH NYAP1 MMP1 KLF7 S100A2 CNTFR BBC3 STK36 IGFBP5 RBM44 LMO7 MXD1 NPHS2 CXCL8 KLHL4 NDRG1 ZAR1 WNT5A PLXNB2 ROBO2 KLF2 GPSM1 AKAP12 IL7R OR1N2
Column: oncotarget-08-106429-s002.xlsx-Sheet1-Unnamed_2
Caption: 65 mRNAs and 54 mRNAs were induced more than 2-fold by Lovastatin treatment, HCP4 (**Supplementary Table 2**)

Genes (52): CSE1L HEYL MC3R PREX1 GARIN3 CAPN14 ARSI MTUS2 SHC4 AHNAK2 RAET1E NXF2 BPIFB3 RHOB FN1 TBL2 C2CD4A OR5AN1 C8A MVP OR6T1 ANO5 PLD2 CIDEC LRRC4C KLF2 CYP7B1 KIAA1755 CDH2 TUBA1A OR5D16 CARD14 FER1L6 RAD23B FOXF2 QRFP RPA1 CRIP2 TNFRSF10D SLC24A4 TWIST1 HYAL1 CHGB PDPK1 USP9Y ALPP FCRL6 DNAH6 H4C5 CD300C PRSS35 MPL
Column: oncotarget-08-106429-s003.xlsx-Sheet1-Unnamed_2
Caption: were induced more than 2-fold by Lovastatin treatment, HCP4 (Supplementary Table 2) and PCDP5 (**Supplementary Table 3**)

Paper: PMC5739745
